Paper: PMC12868795 (part 1 of 2)
Gene lists read by software from the paper's tables and supplementary files (Rummagene). Names were converted to human gene symbols, whatever the organism studied; row order is not kept.

Column: 41598_2025_34958_MOESM1_ESM.xlsx-Sheet1-Supplementary_Table_1_List_of_the_OS_genes_extracted_from_the_GeneCards_with_a_relevance_score_7
Genes (1333): A2M, AARS2, ABCA1, ABCB1, ABCC1, ABCC2, ABCC3, ABCC8, ABCD1, ABCG2, ABL1, ACACA, ACAD8, ACAD9, ACADL, ACADM, ACADS, ACADVL, ACE, ACE2, ACHE, ACO1, ACO2, ACOX1, ACOX2, ACP1, ACSL4, ACTA1, ACTB, ACTG1, ACTN2, ACTN4, ADA, ADAM10, ADAM17, ADAMTS13, ADCY10, ADCYAP1, ADH1A, ADH1C, ADH5, ADIPOQ, ADM, ADORA2A, ADPRS, ADRB1, ADRB2, ADRB3, ADSL, AGER, AGRN, AGT, AGTR1, AHR, AHSP, AIF1, AIFM1, AKAP9, AKR1A1, AKR1B1, AKT1, AKT2, ALAD, ALB, ALDH1A1, ALDH2, ALDH3A1, ALDH3A2, ALDH3B1, ALDH9A1, ALOX12, ALOX15, ALOX5, AMPD1, ANG, ANGPT1, ANGPT2, ANK2, ANXA11, ANXA2, ANXA5, AOC3, AOX1, APAF1, APC, APEX1, APOA1, APOB, APOE, APOH, APP, AQP1, AQP4, AR, AREG, ARG1, ARG2, ARNT, ASL, ASPA, ASS1, ATF2, ATF3, ATF4, ATF6, ATG5, ATM, ATP13A2, ATP2A2, ATP5F1A, ATP5PD, ATR, ATXN1, ATXN2, ATXN3, AURKA, AVP, B2M, BACE1, BACH1, BACH2, BAD, BAG3, BAK1, BAX, BBC3, BCHE, BCL2, BCL2A1, BCL2L1, BCL2L11, BCL6, BCR, BDKRB2, BDNF, BECN1, BGLAP, BIRC5, BLK, BLOC1S1, BLVRB, BMP2, BMP4, BMP6, BRAF, BRCA1, BRCA2, BRF2, BSG, BTD, C1QBP, C3, C4A, C4B, C5, C5AR1, C9orf72, CACNA1A, CACNA1C, CACNA1S, CACNA2D1, CACNB4, CALB1, CALB2, CALCA, CALM1, CALM2, CALM3, CALR, CAMK2G, CAMK4, CAMKK2, CAMP, CANX, CAPN2, CAPN3, CARS2, CASP1, CASP2, CASP3, CASP4, CASP7, CASP8, CASP9, CASQ2, CAT, CAV1, CAV3, CBS, CCK, CCL11, CCL2, CCL3, CCL4, CCL5, CCN2, CCNA2, CCNB1, CCND1, CCNF, CCR5, CCR6, CCR7, CCS, CD274, CD28, CD34, CD36, CD38, CD4, CD40, CD44, CD46, CD55, CD69, CD79A, CD80, CD86, CDC25C, CDC42, CDH1, CDH2, CDH5, CDK1, CDK2, CDK4, CDK5, CDK6, CDKN1A, CDKN1B, CDKN2A, CDKN2B, CDKN3, CEBPB, CFAP410, CFH, CFI, CFLAR, CFTR, CHAT, CHCHD10, CHCHD2, CHEK1, CHGA, CHKA, CHKB, CHMP2B, CHUK, CIITA, CLEC4A, CLIC1, CLU, CNR1, CNTF, COA8, COL2A1, COMT, COQ2, COX15, COX5A, COX6B1, CP, CPOX, CPQ, CPT1A, CPT1B, CPT2, CR1, CR2, CRAT, CREB1, CREBBP, CRH, CRHR1, CRP, CRYAA, CRYAB, CS, CSF1, CSF2, CSF3, CSK, CST3, CTLA4, CTNNB1, CTSB, CTSD, CTSG, CTTN, CUL1, CUL3, CX3CR1, CXCL1, CXCL10, CXCL12, CXCL16, CXCL2, CXCL8, CXCL9, CXCR1, CXCR3, CXCR4, CYB5A, CYB5R3, CYBA, CYBB, CYC1, CYCS, CYGB, CYP11A1, CYP11B2, CYP17A1, CYP19A1, CYP1A1, CYP1A2, CYP1B1, CYP20A1, CYP21A2, CYP27A1, CYP2A6, CYP2B6, CYP2C19, CYP2C8, CYP2C9, CYP2D6, CYP2E1, CYP3A4, CYP3A5, CYP4F2, DAO, DAPK1, DAXX, DBH, DCTN1, DDAH1, DDAH2, DDC, DDIT3, DECR1, DEPDC5, DES, DGKQ, DHCR24, DHFR, DIABLO, DLD, DLG4, DLST, DMD, DMPK, DNAH8, DNAJB1, DNAJC13, DNASE1, DNM1L, DNM2, DNMT1, DRD1, DRD2, DRD3, DRD4, DRD5, DSP, DSPP, DUOX1, DUSP1, DUSP19, DYNC1H1, DYNLL1, DYRK1A, DYSF, E2F1, ECE1, ECHS1, EDN1, EDNRA, EDNRB, EEF1A1, EEF2, EGF, EGFR, EGR1, EHHADH, EIF2AK1, EIF2AK2, EIF2AK3, EIF2AK4, EIF2B3, EIF2B4, EIF2S1, EIF4E, EIF4EBP1, EIF4G1, ELAC2, ELANE, ELAVL1, ELK1, ELN, ENC1, ENDOG, ENG, ENO1, ENO2, EP300, EPAS1, EPHA3, EPHA4, EPHX1, EPHX2, EPO, EPRS1, EPX, ERBB2, ERBB4, ERCC6, ERCC8, ERN1, ERO1A, ESR1, ESR2, ETFA, ETFB, ETFDH, ETS1, EZH2, F2, F3, F5, F8, FAAH, FABP1, FADD, FAM120A, FANCD2, FARS2, FAS, FASLG, FASN, FCGR2A, FCGR2B, FCGR3A, FCGR3B, FDXR, FECH, FGF1, FGF2, FGF7, FGFR1, FH, FIG4, FIS1, FKBP1B, FKBP5, FKRP, FLT1, FMO1, FMO2, FMO3, FMO4, FMR1, FN1, FOS, FOXJ1, FOXM1, FOXO1, FOXO3, FOXO4, FOXP3, FRZB, FTH1, FTL, FUS, FXN, FYN, G3BP1, G6PD, GAA, GAD1, GADD45A, GADD45B, GADD45G, GAL, GAP43, GAPDH, GBA1, GCDH, GCH1, GCLC, GCLM, GDF15, GDNF, GFAP, GFER, GFM1, GFM2, GGT1, GH1, GHRL, GIGYF2, GJA1, GLA, GLE1, GLO1, GLRX, GLRX2, GLS, GLS2, GLT8D1, GLUD1, GLUD2, GLUL, GNAS, GP1BA, GPT, GPX1, GPX2, GPX3, GPX4, GPX5, GPX7, GPX8, GRB2, GRIA1, GRIN1, GRIN2A, GRIN2B, GRM1, GRM5, GRN, GSK3B, GSN, GSR, GSS, GSTA1, GSTA2, GSTA4, GSTM1, GSTM2, GSTM3, GSTM4, GSTM5, GSTO1, GSTO2, GSTP1, GSTT1, GTPBP3, GYG1, GZMB, H2AC18, H2AX, H2BC21, H3C14, H6PD, HADH, HADHA, HADHB, HAMP, HAO1, HBA1, HBB, HBEGF, HBG2, HCRT, HDAC1, HDAC2, HDAC9, HERPUD1, HFE, HGF, HIF1A, HK1, HK2, HLA-A, HLA-B, HLA-DRA, HLA-DRB1, HMGB1, HMGCL, HMGCR, HMOX1, HMOX2, HNF1A, HNF4A, HNRNPA1, HP, HPRT1, HPSE, HPX, HRAS, HRH1, HRH2, HSD17B10, HSD17B4, HSF1, HSP90AA1, HSP90AB1, HSP90B1, HSPA14, HSPA1A, HSPA1B, HSPA4, HSPA5, HSPA6, HSPA8, HSPA9, HSPB1, HSPB2, HSPD1, HSPG2, HTR1A, HTR2A, HTR2C, HTR3A, HTRA2, HTT, HYOU1, IAPP, ICAM1, IDH1, IDH2, IDO1, IFNA1, IFNAR1, IFNB1, IFNG, IGF1, IGF1R, IGF2, IGF2BP1, IGF2BP2, IGF2R, IKBKB, IKBKG, IL10, IL11, IL12B, IL13, IL15, IL16, IL17A, IL18, IL1A, IL1B, IL1R1, IL1RAPL2, IL1RN, IL2, IL23A, IL2RA, IL2RB, IL3, IL33, IL4, IL5, IL6, IL6R, INS, INSR, IRAK1, IREB2, IRF1, IRF5, IRS1, ISCU, ISG15, ITGA2, ITGAL, ITGAM, ITGB1, ITGB2, ITGB3, ITIH4, ITPR1, JAK1, JAK2, JAZF1, JUN, JUNB, KCNE1, KCNE2, KCNH2, KCNJ2, KCNJ5, KCNMA1, KCNQ1, KCNT1, KDR, KEAP1, KIAA0319L, KIF1B, KIT, KL, KLF2, KLF4, KLRK1, KNG1, KRAS, KRIT1, KRT18, KRT8, LAMP1, LAMP2, LANCL1, LBR, LCAT, LCK, LCN2, LDLR, LEP, LGALS1, LGALS3, LIN28B, LMNA, LONP1, LOX, LPA, LPL, LPO, LRPPRC, LRRK2, LTA, LTF, LYN, LYRM4, MAOA, MAOB, MAP2, MAP2K1, MAP2K3, MAP2K4, MAP2K6, MAP2K7, MAP3K1, MAP3K11, MAP3K5, MAP3K7, MAPK1, MAPK10, MAPK11, MAPK12, MAPK13, MAPK14, MAPK3, MAPK7, MAPK8, MAPK8IP1, MAPK9, MAPKAPK2, MAPKAPK3, MAPKAPK5, MAPT, MATR3, MB, MBL2, MBP, MCL1, MCU, MDH1, MDH2, MDM2, MECOM, MECP2, MET, MFN2, MGMT, MGST1, MICB, MIF, MKI67, MLYCD, MMD, MME, MMP1, MMP13, MMP14, MMP2, MMP3, MMP7, MMP8, MMP9, MPO, MRAP, MRPL44, MRPS14, MRPS16, MRPS22, MRPS34, MSH2, MSN, MSR1, MSRA, MSRB1, MSRB2, MSRB3, MT-ATP6, MT-CO1, MT-CO2, MT-CO3, MT-CYB, MT-ND1, MT-ND2, MT-ND3, MT-ND4, MT-ND5, MT-ND6, MT3, MTA1, MTFMT, MTHFR, MTO1, MTOR, MTR, MTRFR, MTTP, MUC1, MUC5AC, MUTYH, MYC, MYD88, MYH6, MYH7, MYLK, MYO9A, NAGS, NAMPT, NAT2, NCAM1, NCF1, NCF2, NCF4, NDRG1, NDUFA1, NDUFA10, NDUFA12, NDUFA13, NDUFA6, NDUFA9, NDUFAF2, NDUFB8, NDUFB9, NDUFS1, NDUFS2, NDUFS3, NDUFS4, NDUFS6, NDUFS7, NDUFS8, NDUFV1, NDUFV2, NEDD8, NEFH, NEFL, NEIL1, NEK1, NES, NFE2L1, NFE2L2, NFKB1, NFKBIA, NFU1, NGB, NGF, NGFR, NLRP1, NLRP3, NME1, NOD2, NOL3, NOS1, NOS1AP, NOS2, NOS3, NOSIP, NOSTRIN, NOTCH1, NOX1, NOX4, NPM1, NPPA, NPPB, NPY, NQO1, NQO2, NR1H2, NR1H4, NR2C2, NR3C1, NR3C2, NR4A2, NRAS, NRF1, NRG1, NTF3, NTF4, NTHL1, NTRK1, NTRK2, NTS, NUDT1, ODC1, OGDH, OGG1, OLR1, OPA1, OPRD1, OPRM1, OPTN, OSER1, OSGIN1, OSGIN2, OSM, OTC, OXA1L, OXR1, OXSR1, OXT, OXTR, P4HB, PAH, PARK7, PARP1, PC, PCNA, PDCD1, PDE4A, PDE5A, PDGFB, PDGFRB, PDGFRL, PDHA1, PDIA2, PDIA3, PDK1, PDLIM4, PDYN, PECAM1, PENK, PEPD, PEX11B, PEX12, PEX5, PF4, PFKM, PFN1, PGAM5, PGD, PGK1, PHYH, PIGA, PIK3C2A, PIK3C3, PIK3CA, PIK3CB, PIK3CG, PIK3R1, PIK3R2, PINK1, PKD1, PKLR, PKM, PKP2, PLA2G2A, PLA2G4A, PLA2G6, PLA2G7, PLAT, PLAU, PLAUR, PLCB1, PLCG1, PLD1, PLG, PML, PNKP, PNPT1, POLG, POMC, PON1, PON2, PON3, POR, POU5F1, PPARA, PPARD, PPARG, PPARGC1A, PPIA, PPIF, PPIG, PPOX, PPP1R15A, PPP3CA, PPP5C, PRDM10, PRDX1, PRDX2, PRDX3, PRDX4, PRDX5, PRDX6, PRKAA1, PRKAA2, PRKAB1, PRKCA, PRKCB, PRKCD, PRKCG, PRKCZ, PRKD1, PRKD2, PRKG1, PRKN, PRL, PRNP, PRODH, PRPH, PSEN1, PSEN2, PSIP1, PTEN, PTGIS, PTGS1, PTGS2, PTK2, PTK2B, PTPA, PTPN1, PTPN11, PTPN22, PTPN3, PTPRC, PTS, PTX3, PVALB, PXN, PYCR1, PYCR2, PYGM, QDPR, RAB5A, RAC1, RAC2, RAD51, RAF1, RAG2, RARA, RB1, RBP4, RCAN1, RELA, REN, REST, RETN, RHOA, RHOD, RNASE3, RNF112, ROCK1, RORA, RPA1, RPS27A, RPS6KA5, RPS6KB1, RPTOR, RRM2B, RTN4, RUNX2, RXRA, RYR1, RYR2, RYR3, S100A8, S100A9, S100B, SCARA3, SCARB1, SCGB1A1, SCN2A, SCN4A, SCN4B, SCN5A, SCO1, SCO2, SCP2, SDC1, SDHA, SDHAF1, SDHAF2, SDHB, SDHC, SDHD, SELE, SELENOK, SELENON, SELENOP, SELENOT, SELL, SELP, SENP3, SERPINA1, SERPINA3, SERPINE1, SERPINF1, SERPINH1, SESN1, SESN2, SET, SETD2, SETX, SFTPB, SFTPD, SFXN4, SGCB, SGK1, SHC1, SIAH1, SIGMAR1, SIL1, SIRT1, SIRT2, SIRT3, SIRT6, SLC11A2, SLC17A5, SLC18A2, SLC18A3, SLC19A3, SLC1A1, SLC1A2, SLC1A3, SLC22A5, SLC25A1, SLC25A13, SLC25A20, SLC25A27, SLC25A3, SLC25A4, SLC2A1, SLC2A4, SLC40A1, SLC4A1, SLC5A7, SLC6A2, SLC6A3, SLC6A4, SLC7A1, SLC7A11, SLC8A1, SLPI, SMAD2, SMAD3, SMAD4, SMARCA4, SMPD1, SNAP25, SNCA, SNCAIP, SNCB, SNTA1, SOCS1, SOCS3, SOD1, SOD2, SOD3, SORCS2, SORD, SORL1, SOX2, SP1, SPARC, SPP1, SPR, SQSTM1, SRC, SREBF1, SRF, SRXN1, SST, STAT1, STAT3, STAT4, STIP1, STK11, STK24, STK25, STK39, STK4, STUB1, SULT1A3, SUMO1, SUMO2, SUOX, SYK, SYP, TAC1, TACO1, TACR1, TAF15, TALDO1, TARDBP, TARS2, TAT, TBK1, TBP, TCF7L2, TECRL, TEK, TERT, TF, TFAM, TFEB, TFRC, TGFA, TGFB1, TGFB2, TGFB3, TGFBR1, TGFBR2, TGM2, TH, THBD, THBS1, TIA1, TIMP1, TIMP2, TJP1, TLR2, TLR3, TLR4, TLR5, TLR6, TLR7, TLR8, TLR9, TMEM161A, TNF, TNFAIP3, TNFRSF10A, TNFRSF10B, TNFRSF11B, TNFRSF1A, TNFRSF1B, TNFSF10, TNFSF11, TNFSF4, TNIP1, TOP1, TOR1A, TP53, TP53INP1, TP73, TPH1, TPI1, TPK1, TPM1, TPO, TPPP3, TPT1, TRAF2, TRAP1, TRDN, TREM2, TREX1, TRIM21, TRMT10C, TRPA1, TRPM2, TRPV1, TRPV4, TSC1, TSC2, TSFM, TSPO, TTN, TTPA, TTR, TUBA1B, TUFM, TXN, TXN2, TXNIP, TXNRD1, TXNRD2, TYK2, TYMP, TYR, TYRP1, UBC, UBE2D2, UBE2L3, UBQLN1, UBQLN2, UBQLN4, UCHL1, UCN, UCN2, UCP1, UCP2, UCP3, UGT1A1, UNC13A, UNG, UTRN, VAPB, VARS2, VASP, VCAM1, VCL, VCP, VDAC1, VDR, VEGFA, VEGFC, VHL, VIM, VIP, VIPR1, VKORC1L1, VNN1, VPS13C, VTN, VWF, WRN, XBP1, XDH, XIAP, XRCC1, XRCC5, XRCC6, YAP1, YBX1, ZC3H12A, ZFAND1

Column: 41598_2025_34958_MOESM2_ESM.xlsx-UP-Supplementary_Table_3_Upregulation_of_Co-DEGs_in_NAFLD_and_AS
Genes (894): ABCA7, ABCB5, ABCC5, ABCG1, ABHD6, ABI3, ABRACL, ACAP1, ACOT11, ACOT4, ACRBP, ADA2, ADAM8, ADAMDEC1, ADAMTS14, ADAP1, ADAP2, ADGRE2, ADGRF5, ADISSP, ADORA2B, ADORA3, ADPGK, ADTRP, AFAP1L1, AGAP3, AIM2, ALAS2, ALOX5AP, ANPEP, ANXA8L1, AOAH, AP1B1, AP1G2, APBB1IP, APOBEC3A, APOBEC3G, APOBR, APOC1, APOC2, APOL6, AQP9, ARAP3, ARHGAP22, ARHGAP25, ARHGAP27, ARHGAP30, ARHGAP45, ARHGAP9, ARHGDIB, ARID3A, ARL4C, ARRB1, ARRB2, ASAH1, ASB16, ASGR1, ASIC4, ASPHD1, ATG16L2, ATP1B1, ATP6AP1, ATP6V0B, ATP6V0C, ATP6V0D1, ATP6V0D2, ATP6V1A, ATP6V1B2, ATP8B4, B3GNT5, BAIAP2, BATF, BATF2, BCAT1, BCL11A, BCL6B, BID, BIN2, BLNK, BMP2K, BST2, BTK, BTN3A2, C10orf105, C16orf54, C1QA, C1QB, C1QC, C1QTNF4, C1QTNF6, C1orf162, C2, C2CD2L, C3AR1, C6orf62, CA2, CACNA2D4, CADM1, CALHM6, CAPG, CARD16, CARD6, CARD8, CATSPER1, CCDC142, CCDC154, CCDC170, CCDC88B, CCDC88C, CCL13, CCL18, CCL3L3, CCL7, CCNB2, CCR1, CCR2, CCRL2, CD109, CD14, CD163, CD180, CD2, CD209, CD27, CD300A, CD300C, CD300LF, CD33, CD37, CD40LG, CD5, CD52, CD53, CD6, CD68, CD74, CD83, CD84, CD8B, CD96, CDC45, CDCA5, CDCA8, CEBPE, CEMIP, CENPM, CFP, CHI3L1, CHIT1, CHST15, CIAO2A, CIMAP1B, CITED2, CKLF, CKS2, CLC, CLDN23, CLEC10A, CLEC11A, CLEC5A, CLEC7A, CLN6, CMIP, CMPK2, CMTM3, CMTM7, CNIH3, CNNM4, COL10A1, COL15A1, COL1A1, COL1A2, COL3A1, COL5A1, COL6A3, COLEC12, COLGALT1, CORO1A, CORO7, COTL1, COXFA4L3, CPA3, CPNE5, CPNE7, CPVL, CRABP2, CRTAC1, CRTAM, CRYBB1, CSF1R, CSF2RA, CSF3R, CSTB, CTSA, CTSC, CTSH, CTSK, CTSL, CTSS, CTSZ, CXCL5, CXCL8, CXCR2, CXCR6, CXorf65, CYB561D2, CYBC1, CYP27B1, CYP2S1, CYRIB, CYTH1, CYTH4, CYTIP, DAB2, DAPP1, DCANP1, DCSTAMP, DDIT4L, DDX60L, DEF6, DENND1C, DENND2D, DENND4B, DGKZ, DGLUCY, DHRS9, DHX58, DIRAS1, DISC1, DLX5, DNAJC5B, DNASE1L3, DNASE2B, DOCK2, DOCK8, DOK1, DOK3, DPEP2, DPP4, DPP7, DRAM1, DSC2, DTX3L, DUSP18, DUSP6, ECM1, EFHD2, EGFL6, EGR2, EMILIN2, EPHB2, EPSTI1, EVI2A, EVI2B, F11R, F13A1, FABP5, FAM110A, FAM20A, FAM43A, FAM53B, FAM78A, FBP1, FBXL16, FBXL18, FBXO41, FCER1G, FCGR2C, FCGRT, FCHO1, FCN1, FCRL5, FERMT3, FGD2, FGD3, FGR, FHAD1, FHOD1, FKBP15, FLI1, FMNL1, FMNL3, FNDC1, FOLR2, FOSB, FRMD4B, FSCN1, FUCA1, FXYD5, FYB1, GAB3, GAL3ST4, GALC, GALNT1, GALNT5, GALNT6, GAS2L3, GCHFR, GCNT1, GGA1, GGTLC1, GGTLC2, GIMAP4, GIMAP6, GIMAP7, GIMAP8, GINS1, GLB1, GLMP, GM2A, GMFG, GMIP, GNPTAB, GNS, GOLGA7B, GPIHBP1, GPNMB, GPR132, GPR137B, GPR160, GPR162, GPR171, GPR34, GPR65, GPR68, GPR84, GPSM3, GRAMD4, GRK2, GRK3, GRP, GSAP, GUSB, GZMK, HAVCR2, HBA2, HBD, HBG1, HBM, HBQ1, HCAR3, HCK, HCLS1, HCST, HDAC10, HDC, HECW2, HENMT1, HEXA, HEXB, HHEX, HIVEP3, HJURP, HK3, HLA-C, HLA-DMA, HLA-DMB, HLA-DPA1, HLA-DPB1, HLA-DQA1, HLA-DQA2, HLA-DQB1, HLA-DQB2, HLA-DRB4, HLA-DRB5, HLA-E, HLA-F, HLA-G, HMGA1, HOMER3, HOXB6, HPGDS, HRK, HS3ST1, HS3ST2, HTRA4, HVCN1, IBSP, ICAM3, ICAM4, ICOSLG, IFFO1, IFI30, IFI44L, IFI6, IFIH1, IGF2BP3, IGFBP1, IGFLR1, IGLL1, IGLL5, IGSF6, IKZF1, IL10RA, IL17RA, IL21R, IL27RA, IL2RG, IL32, IL4I1, IL7R, IMPDH1, INPP5D, IQGAP3, IRAG2, IRF7, IRF8, ITGA4, ITGAD, ITGAX, ITPR3, JAK3, JAML, JCHAIN, JPH4, JPT1, KCNAB2, KCNE3, KCNN4, KIAA1549L, KLHL6, KLK1, KLRB1, KLRG1, KMO, KRT14, KYNU, LAG3, LAIR1, LAMP3, LAMP5, LAPTM5, LASP1, LCP2, LEF1, LGALS2, LGALS9, LGALS9C, LGMN, LHFPL2, LIG1, LILRA2, LILRA3, LILRA4, LILRA6, LILRB1, LILRB2, LILRB3, LILRB4, LIMK1, LIPA, LLGL2, LMNTD2, LOXL2, LPAR5, LPAR6, LPXN, LRRC8D, LSP1, LST1, LUM, LY6H, LY86, LY96, LYPD1, LYPLA2, MACROH2A1, MAFB, MAN2B1, MAP3K14, MAP4K1, MARCKS, MARCO, MBOAT1, MCEMP1, MCOLN1, MEI1, MFNG, MFSD1, MGAT4A, MGME1, MILR1, MLC1, MMP12, MMP19, MMP25, MNDA, MOB3A, MOXD1, MPEG1, MPP1, MPZL3, MRC1, MS4A14, MS4A2, MS4A4A, MS4A4E, MS4A6A, MS4A7, MSH5, MT1F, MTMR14, MTSS1, MX1, MX2, MXRA5, MYBPC3, MYBPH, MYCL, MYO15B, MYO1F, MYO1G, MYO5A, MYO7A, MZB1, NABP1, NAGA, NAGK, NAGPA, NAIP, NAPSA, NBEAL2, NCEH1, NCKAP1L, NDE1, NDOR1, NDST1, NECAP2, NECTIN2, NECTIN4, NETO2, NEURL3, NFAM1, NFE2, NFE2L3, NFKBID, NFKBIE, NHERF1, NICOL1, NIPAL3, NLRC4, NLRP12, NME8, NOXA1, NPC2, NRIP3, NRP1, NRROS, NUAK2, NUP210, NUP62, NXF3, OAS3, OASL, OGFRL1, OLFML2A, OPLAH, OSBPL3, OSCAR, OSTF1, OTULINL, P2RX4, P2RX7, P2RY13, P2RY8, PACC1, PACSIN1, PAG1, PAK1, PAPLN, PAQR5, PARP10, PARP12, PARP14, PARVG, PATL2, PBX4, PCDH12, PCLAF, PCOLCE, PCYOX1L, PDE6G, PDXK, PFKFB4, PHAF1, PIF1, PIK3AP1, PIK3CD, PILRA, PIM2, PKD2L1, PLA2G15, PLA2G4C, PLBD1, PLCB2, PLCG2, PLD2, PLD3, PLEK2, PLEKHB2, PLEKHM1, PLEKHO2, PLIN2, PLPP4, PLTP, PLXDC1, PLXNA1, PLXNC1, PLXND1, PMAIP1, PNOC, PODXL, POSTN, POU2AF1, PPARGC1B, PPBP, PPFIBP2, PPM1F, PRAG1, PRCP, PRDM1, PREX1, PRKCH, PRKX, PRR5, PRR5L, PRXL2B, PSAP, PSMB10, PSTPIP1, PTCRA, PTGER4, PTPN18, PTPN6, PTPN7, PTPRE, PTPRJ, PVRIG, PYCARD, PYDC1, RAB11FIP1, RAB37, RAB38, RAB42, RAB7B, RAC3, RALA, RAP2B, RASAL3, RASGEF1B, RASGRP1, RASGRP3, RASGRP4, RASL10A, RASSF2, RASSF4, RBM47, RCAN3, RCC2, RCSD1, REC8, RECQL4, RELT, RGCC, RGL4, RGS10, RGS18, RGS19, RHBDF2, RHEBL1, RHEX, RHOH, RHPN1, RIMBP3, RIN3, RINL, RIPK3, RNASE1, RNASE6, RNASET2, RNF125, RNF149, RNF44, RNPEP, RPGRIP1, RTN4R, RTN4RL1, RUBCNL, RUNX3, S100A10, S100Z, S1PR4, SAMD9L, SAMSN1, SAP25, SAPCD1, SASH3, SBSN, SCAMP5, SCARF1, SCD, SCIN, SCML4, SDS, SDSL, SECTM1, SEL1L3, SELENOP, SELPLG, SEMA4D, SEPTIN1, SEZ6L2, SH2B3, SH2D1A, SH2D3A, SH2D3C, SH3BP5L, SH3KBP1, SH3TC1, SHANK3, SHISA3, SHISAL1, SHTN1, SIDT1, SIGLEC1, SIGLEC14, SIGLEC15, SIGLEC7, SIGLEC9, SIPA1, SIRPA, SIRPB2, SIRPG, SLA, SLAMF7, SLAMF8, SLC11A1, SLC12A9, SLC15A3, SLC16A5, SLC16A6, SLC17A9, SLC18B1, SLC25A19, SLC26A11, SLC29A3, SLC2A5, SLC2A6, SLC2A9, SLC31A2, SLC36A1, SLC37A2, SLC38A7, SLC39A8, SLC43A2, SLC45A3, SLC46A1, SLC49A3, SLC49A4, SLC4A11, SLC4A8, SLC67A1, SLC6A6, SLC7A7, SLC7A8, SLC8B1, SLCO2B1, SMAP2, SMCO4, SMPD3, SMPDL3A, SNAI3, SNX10, SOWAHD, SP140, SPAG5, SPI1, SPINT1, SPOCD1, SPOCK2, SRMS, SSH2, ST14, ST3GAL6, ST8SIA4, STAB1, STAC3, STEAP3, STK10, STMN2, STRA6, STXBP2, STYXL1, SULT1A4, SUSD1, SYTL1, TAGAP, TAPBP, TBC1D10C, TBC1D3G, TBX21, TBXAS1, TCF7, TCIRG1, TCN2, TDO2, TECPR1, TEPSIN, TFCP2L1, TFEC, TGFBI, THEMIS, THEMIS2, THY1, TIAM1, TIFAB, TIMD4, TIMELESS, TLR1, TM4SF19, TM6SF1, TMC6, TMC8, TMEM106A, TMEM132A, TMEM176A, TMEM176B, TMEM200A, TMEM229B, TMEM26, TMEM266, TMEM44, TMEM51, TMEM74B, TNFAIP2, TNFRSF10C, TNFRSF14, TNFRSF21, TNFRSF25, TNFSF13B, TNNI2, TNNT1, TOR4A, TPM3, TPSAB1, TPSD1, TPST2, TRAF3IP3, TREM1, TRERF1, TRIM25, TRIM58, TRIM65, TRPV2, TSPAN10, TSPAN11, TSPAN15, TSPAN33, TSPAN4, TTC21A, TTYH3, TUBB3, TYROBP, UAP1L1, UNC13D, UNC5B, UNC93B1, VAC14, VAMP8, VASH1, VAV1, VAV3, VENTX, VMO1, VNN2, VSIG4, VSTM1, WAS, WDFY4, WDR62, WDR81, XAF1, ZAP70, ZBP1, ZDHHC12, ZFYVE28, ZGLP1, ZMIZ2, ZNF385A, ZNF469, ZNF646, ZNF671, ZNF683, ZNF831

Column: 41598_2025_34958_MOESM2_ESM.xlsx-UP-Unnamed_1
Genes (699): AACS, ABCC4, ABCC6, ABCG8, ABHD8, ABTB3, ACBD4, ACOT8, ACSF2, ACSM1, ADAMTS5, ADORA1, ADSS1, AFP, AGFG2, AGPAT2, AJUBA, AKR1B10, AKR7L, AKTIP, AMACR, AMER1, AMOT, ANKEF1, ANKRD29, ANKRD39, ANKRD50, ANKRD55, ANKS4B, ANTKMT, ANXA13, ANXA9, AP1S1, APOA5, APOL2, APOL3, AQP11, ARFRP1, ARHGEF16, ARID3C, ARMC6, ARMCX2, ARMCX6, ARPP21, ARSF, ART4, ASAH2, ASF1A, ASTE1, ASTN2, ATAD3C, ATF7IP, ATP23, ATP5MK, ATP8B1, AXIN2, B3GNT6, B4GALT2, B9D1, BBS10, BBS4, BCAR3, BCL2L10, BCO1, BIVM, BLOC1S5, BMP5, BOK, BOLA1, BRSK2, BUB1, CABLES1, CALML4, CAMK1, CAND2, CAPN12, CASP8AP2, CBFA2T2, CBLN3, CBX4, CBX8, CCDC121, CCDC127, CCDC148, CCDC150, CCDC34, CCDC51, CCNG2, CCNQ, CD160, CD200R1, CD244, CD7, CDC45, CDC50B, CDH15, CDHR2, CDK5RAP2, CENPK, CENPQ, CEP120, CEP44, CES3, CES5A, CETN3, CHAF1A, CHEK2, CHMP4A, CHRNB1, CHST9, CKAP2, CLCN5, CLDN3, CLDN7, CLECL1, CLGN, CMTM4, CNTLN, CNTNAP2, COG4, COL5A3, COL9A3, COMMD9, COQ10A, COQ3, CPEB2, CRB3, CRIPTO, CRYM, CSRNP3, CSTA, CUEDC1, CUEDC2, CXCL11, CYB561D1, CYB5R1, CYB5R2, CYP26A1, CYP2D7, CYP7A1, CYSLTR1, DAB1, DBI, DBNDD1, DDI2, DDO, DEFA1, DEFA3, DENND2C, DEPDC4, DET1, DFFB, DGAT1, DGCR6, DIP2C, DIPK1B, DIS3L, DMRTA1, DMTN, DNAJC28, DNASE2, DNMT3L, DOLPP1, DSG1, DTNB, DUS2, DYNC2I2, DYNLT5, EDAR, EEF1A2, EEF1AKMT3, EFCAB7, EFNA4, EHMT2, EI24, ELFN1, ELMO3, ELMOD2, ELMOD3, ELOVL1, EMC9, EML2, ENHO, ENO3, EOMES, EPB41L5, EPHA1, EPS8L2, ERCC2, ESCO2, ESPNL, ETAA1, FAABTP, FABP4, FADS1, FADS2, FAHD2B, FAM117A, FAM124B, FAM149A, FAM168A, FAM47E, FAM50B, FAM53A, FANCL, FBXL17, FBXO2, FBXO27, FBXO6, FBXO8, FCGBP, FGD6, FIGN, FNBP1L, FNDC5, FOXD2, FRAT1, FREM2, FRK, FRMD7, FZD1, GALT, GAS2, GCK, GFRA1, GIN1, GINS2, GJB1, GLTPD2, GLYATL1, GMNN, GNAO1, GNLY, GOLM1, GPAM, GPD1, GPER1, GPLD1, GPR146, GPRASP3, GPRC5C, GRAMD1C, GRAP, GRIA3, GRM8, GSDME, GSTCD, GTF2IRD1, GUCA2B, H1-1, H1-4, H1-5, H2AC14, H2AC17, H2AC20, H2AC21, H2AC6, H2AJ, H2BC11, H2BC12, H2BC21, H2BC3, H3C2, H3C3, H4C14, H4C2, H4C5, HAPLN4, HAUS1, HDAC11, HDAC8, HDHD3, HERC6, HEXIM2, HHAT, HNF1A, HOPX, HOXB2, HOXB5, HSD11B2, HSD3B1, HSDL1, HSF2, HTATIP2, HTR2B, HYAL3, HYI, IFI27L1, IFT27, IFT52, IGSF3, IL13RA2, IL17RE, IL20RB, IL27, INCENP, ING1, ING2, ING4, INHBE, INVS, IP6K3, IQCC, IRAK1BP1, ISCA2, ISM1, ITGB3BP, ITPKA, KANK2, KANK4, KBTBD3, KBTBD7, KCNJ10, KCNK5, KCNN2, KDELR3, KDM4A, KDM8, KIAA0232, KIF22, KLB, KLHDC7A, KLHDC8B, KLHL12, KLHL27, KLHL3, KLLN, KLRD1, KLRF1, KNL1, KRT222, KYAT1, LAGE3, LAMA4, LARP6, LGALS4, LGI1, LGR5, LIN7B, LMO2, LRAT, LRIG3, LRRC19, LRRC20, LRRC3, LRRC31, LRRC45, LRRN3, LSM14B, LSM4, LSM5, LSS, LYRM2, MACROH2A2, MAD2L1, MAEL, MAGEE1, MAL2, MAMDC4, MAMLD1, MANBA, MARVELD3, MAST4, MBD5, MCM2, MCM5, MCRIP2, MDP1, ME1, MED11, MEMO1, MEP1B, MESP1, METRN, MICA, MIEF2, MIF4GD, MIGA2, MMAB, MMACHC, MND1, MOCS2, MOGAT1, MOGAT2, MOGAT3, MORN2, MPHOSPH9, MPPE1, MRGPRF, MRPL28, MTA3, MTMR4, MVD, MVK, MYL5, MYL6B, MYORG, MYPOP, NADSYN1, NAP1L3, NAPEPLD, NAT1, NBR1, NCAM2, NCAPG2, NDC80, NEB, NEIL2, NFS1, NHEJ1, NHLRC1, NINL, NIPAL3, NLRP11, NMNAT3, NOL4, NPM2, NPR3, NR0B2, NRG4, NUDT16L1, NUDT6, NUPR1, OAZ2, OIP5, OLFM2, OPRPN, ORAI3, OSCP1, OSGEPL1, P2RY2, P4HA2, PACRG, PALMD, PALS1, PAOX, PAQR4, PAQR7, PARD6A, PATZ1, PCDH18, PCYT2, PDE11A, PDE6D, PDIK1L, PDP2, PDZK1, PEG10, PEX10, PIGF, PIGR, PIGV, PIN4, PIR, PITPNM2, PKD2, PKIB, PLA2G1B, PLCB3, PLCD1, PLD6, PLEKHG6, PLEKHH3, PLIN1, PLLP, POFUT3, POGLUT2, POLE2, POLG2, POLR2L, POMZP3, PPIP5K2, PPL, PPP1R16A, PPP1R3B, PPP1R3C, PPP4R3B, PPP6R2, PRAP1, PRF1, PRKAB2, PRPF40B, PRRG2, PRSS3, PRUNE1, PSPH, PTK6, PXMP4, RAB11FIP3, RAB26, RABGAP1L, RABIF, RAD51AP1, RAG1, RALGPS1, RANGRF, RAPGEFL1, RBM43, RBP5, RET, RFX7, RHBG, RHOBTB1, RMND1, RNASEL, RNF214, RNF43, RNF5, RNPC3, RPL39L, RSPH10B2, RTL9, RTP3, SAC3D1, SCG5, SCRN2, SDHAF3, SEC14L2, SEC14L3, SEC14L4, SEMA6D, SENP8, SERGEF, SH3BGR, SHARPIN, SHD, SIRT4, SLC12A1, SLC14A1, SLC16A13, SLC16A14, SLC17A4, SLC1A7, SLC22A11, SLC22A25, SLC23A1, SLC23A3, SLC25A22, SLC25A23, SLC25A26, SLC25A34, SLC25A42, SLC26A1, SLC26A6, SLC29A1, SLC35G1, SLC51B, SLC5A12, SLC5A9, SLC6A12, SLC7A6OS, SMAD6, SMAD7, SMARCD2, SMO, SNAPC2, SNRNP25, SNX7, SOWAHA, SOWAHB, SP5, SPATA18, SPHK2, SPINT2, SPTLC3, SQLE, SS18L1, STAG3, STARD10, STIMATE, STON2, STX17, STX18, SULT1A2, SUPT20H, SV2B, SYT7, SYTL5, TADA1, TARP, TBC1D13, TBC1D14, TBC1D19, TBC1D7, TBX10, TBX15, TBX3, TCAP, TCEA2, TCFL5, TDRD3, TEF, TFB1M, THAP2, THRSP, TICAM2, TIGD2, TM7SF2, TMEM106C, TMEM139, TMEM14A, TMEM169, TMEM177, TMEM182, TMEM187, TMEM42, TMEM45B, TMEM63A, TMEM64, TMEM79, TMEM80, TMEM9, TMEM92, TMEM98, TOR3A, TP63, TPD52, TPPP2, TPRA1, TPRKB, TRAF7, TRHDE, TRIM55, TSPAN17, TTC31, TTC8, TTPAL, TUBB2A, TUBG1, TYSND1, UBTD2, UCK1, UGT2B11, UGT2B28, UNC119, UNC119B, UNC93A, USP18, USP28, USP30, VAMP1, VASN, VPS37D, VPS45, VPS8, VSNL1, WASF3, WNT5A, WNT5B, XPA, XYLT2, YIF1B, YPEL1, ZC3H8, ZC4H2, ZFAND2B, ZFP1, ZFP62, ZFP90, ZFPM1, ZFTRAF1, ZFYVE19, ZGPAT, ZKSCAN4, ZMAT3, ZMYM3, ZNF112, ZNF177, ZNF214, ZNF219, ZNF226, ZNF248, ZNF253, ZNF28, ZNF30, ZNF311, ZNF33A, ZNF33B, ZNF385B, ZNF429, ZNF441, ZNF524, ZNF605, ZNF606, ZNF616, ZNF627, ZNF658, ZNF688, ZNF691, ZNF74, ZNF780B, ZNF784, ZNF821, ZNF823, ZNF93, ZNHIT3, ZRANB3, ZSCAN2, ZSCAN26

Column: 41598_2025_34958_MOESM2_ESM.xlsx-UP-Unnamed_2
Genes (1143): A2M, AARS2, ABCB1, ABCC1, ABCC2, ABCC8, ABCD1, ABCG2, ABL1, ACACA, ACAD8, ACAD9, ACADL, ACADM, ACADS, ACADVL, ACE, ACHE, ACO1, ACO2, ACOX1, ACOX2, ACP1, ACSL4, ACTA1, ACTB, ACTG1, ACTN2, ACTN4, ADAM10, ADAM17, ADAMTS13, ADCY10, ADCYAP1, ADH1A, ADH1C, ADIPOQ, ADM, ADORA2A, ADPRS, ADRB1, ADRB3, ADSL, AGER, AGRN, AGT, AGTR1, AHR, AHSP, AIFM1, AKAP9, AKR1A1, AKR1B1, AKT1, AKT2, ALAD, ALB, ALDH1A1, ALDH2, ALDH3A2, ALDH3B1, ALDH9A1, ALOX12, ALOX15, AMPD1, ANG, ANGPT1, ANGPT2, ANK2, ANXA11, ANXA2, ANXA5, AOC3, AOX1, APAF1, APC, APEX1, APOA1, APOB, APOH, APP, AQP1, AQP4, AR, AREG, ARG1, ARG2, ARNT, ASL, ASPA, ASS1, ATF2, ATF3, ATF4, ATF6, ATG5, ATM, ATP13A2, ATP2A2, ATP5F1A, ATP5PD, ATR, ATXN1, ATXN2, ATXN3, AVP, B2M, BACE1, BACH1, BACH2, BAG3, BAK1, BAX, BCHE, BCL2, BCL2A1, BCL2L1, BCL6, BCR, BDKRB2, BDNF, BECN1, BGLAP, BLK, BLOC1S1, BLVRB, BMP2, BMP6, BRAF, BRCA2, BSG, C1QBP, C3, C4A, C5, C9orf72, CACNA1A, CACNA1C, CACNA1S, CACNA2D1, CACNB4, CALB1, CALB2, CALCA, CALM1, CALM2, CALM3, CALR, CAMK2G, CAMK4, CAMKK2, CAMP, CANX, CAPN2, CAPN3, CARS2, CASP2, CASP3, CASP4, CASP7, CASP8, CASP9, CASQ2, CAT, CAV1, CAV3, CBS, CCK, CCL11, CCL2, CCN2, CCNA2, CCNB1, CCND1, CCR6, CCS, CD274, CD34, CD38, CD4, CD40, CD44, CD46, CD55, CD69, CD79A, CD80, CD86, CDC25C, CDC42, CDH1, CDH2, CDH5, CDK1, CDK2, CDK4, CDK6, CDKN1A, CDKN1B, CDKN2B, CEBPB, CFAP410, CFH, CFI, CFLAR, CFTR, CHAT, CHCHD10, CHCHD2, CHEK1, CHGA, CHKB, CHMP2B, CHUK, CLIC1, CLU, CNR1, CNTF, COA8, COL2A1, COMT, COQ2, COX15, COX5A, COX6B1, CP, CPQ, CPT1A, CPT2, CR1, CR2, CRAT, CREB1, CREBBP, CRH, CRHR1, CRP, CRYAB, CS, CSF1, CSF2, CSF3, CST3, CTLA4, CTNNB1, CTTN, CUL1, CUL3, CXCL12, CXCL2, CXCL8, CXCR1, CYB5A, CYB5R3, CYC1, CYCS, CYGB, CYP11B2, CYP17A1, CYP19A1, CYP1A1, CYP1A2, CYP1B1, CYP20A1, CYP21A2, CYP2A6, CYP2B6, CYP2C19, CYP2C8, CYP2C9, CYP2D6, CYP2E1, CYP3A4, CYP3A5, CYP4F2, DAPK1, DAXX, DBH, DCTN1, DDAH1, DDAH2, DDC, DDIT3, DECR1, DEPDC5, DES, DGKQ, DHCR24, DHFR, DIABLO, DLD, DLG4, DLST, DMD, DMPK, DNAH8, DNAJB1, DNAJC13, DNASE1, DNM1L, DNM2, DNMT1, DRD1, DRD2, DRD3, DRD4, DRD5, DSP, DSPP, DUOX1, DUSP1, DUSP19, DYNC1H1, DYNLL1, DYRK1A, DYSF, E2F1, ECE1, ECHS1, EDN1, EDNRA, EDNRB, EEF1A1, EEF2, EGF, EGFR, EGR1, EHHADH, EIF2AK1, EIF2AK2, EIF2AK3, EIF2AK4, EIF2B3, EIF2B4, EIF2S1, EIF4E, EIF4EBP1, EIF4G1, ELAC2, ELANE, ELAVL1, ELK1, ELN, ENC1, ENDOG, ENG, ENO1, ENO2, EP300, EPAS1, EPHA3, EPHA4, EPHX1, EPHX2, EPO, EPRS1, EPX, ERBB2, ERBB4, ERCC6, ERN1, ERO1A, ESR1, ESR2, ETFA, ETFB, ETFDH, ETS1, EZH2, F2, F3, F5, F8, FAAH, FABP1, FADD, FAM120A, FANCD2, FARS2, FAS, FASN, FCGR2B, FCGR3B, FDXR, FECH, FGF1, FGF2, FGF7, FGFR1, FH, FIG4, FKBP1B, FKBP5, FKRP, FLT1, FMO2, FMO4, FMR1, FN1, FOXJ1, FOXM1, FOXO1, FOXO3, FOXO4, FOXP3, FRZB, FTH1, FUS, FXN, FYN, G3BP1, G6PD, GAD1, GADD45A, GADD45B, GADD45G, GAP43, GAPDH, GBA1, GCDH, GCH1, GCLC, GCLM, GDF15, GDNF, GFAP, GFER, GFM1, GFM2, GH1, GHRL, GIGYF2, GJA1, GLE1, GLO1, GLRX, GLRX2, GLS, GLS2, GLUD1, GLUD2, GLUL, GNAS, GP1BA, GPT, GPX3, GPX4, GPX5, GPX7, GPX8, GRB2, GRIA1, GRIN1, GRIN2A, GRIN2B, GRM1, GRM5, GRN, GSK3B, GSN, GSR, GSS, GSTA1, GSTA2, GSTM1, GSTM2, GSTM3, GSTM4, GSTM5, GSTO1, GSTO2, GSTP1, GSTT1, GTPBP3, GYG1, H2AC18, H2AX, H2BC21, H3C14, H6PD, HADH, HADHA, HADHB, HAO1, HBA1, HBEGF, HBG2, HCRT, HDAC1, HDAC2, HERPUD1, HFE, HGF, HIF1A, HK1, HK2, HMGB1, HMGCL, HMGCR, HMOX2, HNRNPA1, HP, HPRT1, HPX, HRAS, HRH1, HRH2, HSD17B10, HSD17B4, HSF1, HSP90AA1, HSP90AB1, HSP90B1, HSPA14, HSPA1A, HSPA1B, HSPA4, HSPA5, HSPA8, HSPA9, HSPB1, HSPB2, HSPD1, HSPG2, HTR1A, HTR2A, HTR2C, HTR3A, HTRA2, HTT, HYOU1, IAPP, ICAM1, IDH2, IDO1, IFNA1, IFNAR1, IFNB1, IFNG, IGF1, IGF1R, IGF2, IGF2BP1, IGF2BP2, IKBKB, IKBKG, IL11, IL12B, IL13, IL15, IL17A, IL1A, IL1R1, IL1RAPL2, IL2, IL23A, IL2RA, IL3, IL33, IL4, IL5, IL6, IL6R, INS, INSR, IRAK1, IREB2, IRF1, IRS1, ISCU, ITGA2, ITGB1, ITGB3, ITIH4, ITPR1, JAK1, JAK2, JAZF1, JUN, JUNB, KCNE1, KCNE2, KCNH2, KCNMA1, KCNT1, KDR, KEAP1, KIAA0319L, KIF1B, KIT, KL, KLF2, KLF4, KLRK1, KNG1, KRAS, KRIT1, KRT8, LAMP1, LAMP2, LANCL1, LBR, LCAT, LCN2, LDLR, LEP, LGALS1, LGALS3, LIN28B, LMNA, LONP1, LOX, LPA, LPO, LRPPRC, LRRK2, LTA, LTF, LYRM4, MAOA, MAOB, MAP2, MAP2K1, MAP2K3, MAP2K4, MAP2K6, MAP2K7, MAP3K5, MAP3K7, MAPK1, MAPK10, MAPK11, MAPK12, MAPK14, MAPK3, MAPK7, MAPK8, MAPK8IP1, MAPK9, MAPKAPK2, MAPKAPK5, MAPT, MATR3, MBL2, MBP, MCL1, MCU, MDH1, MDH2, MDM2, MECOM, MECP2, MET, MFN2, MGMT, MGST1, MIF, MKI67, MME, MMP13, MMP14, MMP2, MMP3, MMP8, MPO, MRPL44, MRPS14, MRPS16, MRPS22, MRPS34, MSN, MSRA, MSRB1, MSRB2, MSRB3, MT-ATP6, MT-CO1, MT-CO2, MT-CO3, MT-CYB, MT-ND1, MT-ND2, MT-ND3, MT-ND4, MT-ND5, MT-ND6, MT3, MTA1, MTFMT, MTHFR, MTO1, MTOR, MTR, MTRFR, MTTP, MUC1, MUC5AC, MUTYH, MYC, MYH6, MYH7, MYLK, MYO9A, NAMPT, NCAM1, NDRG1, NDUFA1, NDUFA10, NDUFA12, NDUFA13, NDUFA6, NDUFA9, NDUFAF2, NDUFB8, NDUFB9, NDUFS1, NDUFS2, NDUFS3, NDUFS6, NDUFS7, NDUFS8, NDUFV1, NDUFV2, NEDD8, NEFL, NEIL1, NEK1, NES, NFE2L1, NFE2L2, NFKB1, NFKBIA, NFU1, NGB, NGF, NGFR, NLRP1, NME1, NOS1, NOS1AP, NOS2, NOS3, NOSIP, NOSTRIN, NOTCH1, NOX1, NOX4, NPM1, NPPA, NPPB, NPY, NQO1, NR1H2, NR1H4, NR2C2, NR3C1, NR4A2, NRAS, NRF1, NRG1, NTF3, NTF4, NTHL1, NTRK1, NTRK2, NTS, NUDT1, ODC1, OGDH, OPA1, OPRD1, OPRM1, OPTN, OSER1, OSGIN2, OTC, OXA1L, OXR1, OXSR1, OXTR, P4HB, PAH, PARK7, PARP1, PC, PDCD1, PDE4A, PDE5A, PDGFRB, PDGFRL, PDHA1, PDIA2, PDIA3, PDK1, PDLIM4, PDYN, PECAM1, PENK, PEPD, PEX11B, PEX12, PEX5, PFKM, PFN1, PGAM5, PGK1, PHYH, PIGA, PIK3C2A, PIK3C3, PIK3CA, PIK3CB, PIK3R1, PINK1, PKD1, PKLR, PKM, PKP2, PLA2G2A, PLA2G4A, PLA2G6, PLAT, PLAUR, PLCB1, PLCG1, PLG, PML, PNKP, PNPT1, POLG, POMC, PON1, PON2, PON3, POR, POU5F1, PPARA, PPARD, PPARGC1A, PPIA, PPIG, PPOX, PPP1R15A, PPP3CA, PPP5C, PRDM10, PRDX1, PRDX2, PRDX3, PRDX4, PRDX5, PRDX6, PRKAA1, PRKAB1, PRKCA, PRKCB, PRKCG, PRKD1, PRKD2, PRKG1, PRKN, PRL, PRNP, PRODH, PRPH, PSEN1, PSEN2, PSIP1, PTEN, PTGIS, PTGS2, PTK2, PTPA, PTPN1, PTPN11, PTPN3, PTS, PTX3, PVALB, PXN, PYCR1, PYCR2, PYGM, RAB5A, RAC1, RAD51, RAF1, RAG2, RARA, RB1, RBP4, RCAN1, RELA, REN, REST, RETN, RHOA, RHOD, RNASE3, RNF112, ROCK1, RORA, RPA1, RPS27A, RPS6KA5, RPS6KB1, RPTOR, RRM2B, RTN4, RXRA, RYR1, RYR2, RYR3, S100A9, S100B, SCARA3, SCGB1A1, SCN2A, SCN4A, SCN4B, SCN5A, SCO1, SCP2, SDC1, SDHA, SDHAF1, SDHAF2, SDHB, SDHC, SDHD, SELE, SELENOK, SELENON, SELENOP, SELENOT, SELP, SENP3, SERPINA3, SERPINE1, SERPINF1, SERPINH1, SESN1, SESN2, SET, SETD2, SETX, SFTPB, SFTPD, SFXN4, SGCB, SHC1, SIAH1, SIGMAR1, SIL1, SIRT1, SIRT2, SIRT3, SIRT6, SLC11A2, SLC17A5, SLC18A2, SLC18A3, SLC19A3, SLC1A1, SLC1A2, SLC22A5, SLC25A1, SLC25A13, SLC25A20, SLC25A27, SLC25A3, SLC25A4, SLC2A1, SLC2A4, SLC4A1, SLC5A7, SLC6A2, SLC6A3, SLC6A4, SLC7A1, SLC7A11, SLC8A1, SLPI, SMAD2, SMAD3, SMAD4, SMARCA4, SMPD1, SNAP25, SNCAIP, SNCB, SOCS1, SOCS3, SOD1, SOD2, SOD3, SORD, SOX2, SP1, SPARC, SPR, SQSTM1, SRC, SRF, SRXN1, SST, STAT3, STAT4, STIP1, STK11, STK24, STK25, STK39, STK4, SULT1A3, SUMO1, SUMO2, SUOX, SYP, TAC1, TACO1, TACR1, TAF15, TALDO1, TARDBP, TARS2, TAT, TBK1, TBP, TCF7L2, TECRL, TEK, TERT, TF, TFAM, TFEB, TFRC, TGFA, TGFB1, TGFB2, TGFB3, TGFBR1, TGFBR2, TGM2, TH, THBD, THBS1, TIA1, TIMP1, TIMP2, TJP1, TLR3, TLR6, TLR8, TLR9, TMEM161A, TNFAIP3, TNFRSF10A, TNFRSF10B, TNFRSF11B, TNFRSF1A, TNFRSF1B, TNFSF4, TNIP1, TOP1, TOR1A, TP53, TP53INP1, TP73, TPH1, TPI1, TPK1, TPM1, TPO, TPT1, TRAF2, TRAP1, TRDN, TREX1, TRIM21, TRMT10C, TRPA1, TRPV4, TSC1, TSC2, TSFM, TSPO, TTN, TTPA, TTR, TUBA1B, TUFM, TXN, TXN2, TXNIP, TXNRD1, TXNRD2, TYK2, TYR, TYRP1, UBC, UBE2D2, UBE2L3, UBQLN1, UBQLN2, UBQLN4, UCHL1, UCN, UCN2, UCP1, UCP3, UGT1A1, UNC13A, UNG, UTRN, VAPB, VARS2, VASP, VCL, VCP, VDAC1, VDR, VEGFA, VEGFC, VHL, VIM, VIP, VIPR1, VKORC1L1, VPS13C, VTN, VWF, WRN, XBP1, XDH, XIAP, XRCC1, XRCC5, XRCC6, YAP1, YBX1, ZC3H12A, ZFAND1
